Gene lists read by software from the paper's tables and supplementary files (Rummagene). Names were converted to human gene symbols, whatever the organism studied; row order is not kept.

Genes (115): EGFR, SORBS2, CEP290, CACNA1E, ZNF449, GGCX, WNT10A, ABHD11, ICA1, DGKA, NMU, PPP1R3A, CCDC38, ETS1, SLC6A4, GYS2, PCDHA13, SERPINB13, BLVRA, ITPR1, THSD7A, LRIT3, FAT4, SOHLH2, SHROOM3, NLRP4, ITIH1, ARHGEF11, PCDHGA12, NFKBIL1, KCNK9, NAIP, RWDD1, CYP11B1, HEY2, NTNG2, WDR26, SYNE1, TCP11L2, OR2T1, HECW1, CDH10, GPR158, CORO2A, AFF2, MUC1, GALE, AGK, CELF4, PRDM13, SLC9A7, COL6A5, ARHGAP17, NUGGC, KLC4, ZNF335, CREBBP, TTN, CCNB1, PAPPA2, RLN2, DCHS1, PHIP, USH2A, MTTP, DNTTIP1, RYR2, SIGLEC1, OR4A15, CAMK2B, TP53, CYP4F3, EBF2, NDNF, CASS4, SIPA1, SUDS3, EHMT1, SLC22A15, MEIS1, OR8K1, GXYLT1, IGF2BP1, STAC2, MFN1, ADAMTS16, DCLK2, ZBTB5, PRAMEF12, FBXO44, SLC25A13, ZNF469, CASP5, NEIL3, THOC2, PROM1, TBC1D2, H1-6, DLG1, FBXW11, TTLL9, ZNF93, ARHGAP5, SMG1, CLIP2, TMEM217, UGT3A1, ABCA1, ZNF775, CAD, TCEAL3, RBM27, CSNK2A3, LALBA, DRC3
Column: 1476-4598-13-141-S4.xlsx-coding-Hugo_Symbol
Caption: colorectal tumor and normal colon identified an overall mutation rate of 6.7 mutations/Mb including 18,**4**  Additional file 4: Table S3Somatic mutations predicted to cause non-synonymous changes in protein coding genes as identified from whole genome sequencing of a colorectal adenocarcinoma  Click here for file

Paper: PMC4072491
